Source: Rummagene, which extracts columns of genes from supplementary tables. Genes are given as human symbols even where the study used another organism, and not in the table's order.

Genes (357): ACAA2 ACLY ACTA1 ACTA2 ACTBL2 ACTC1 ACTG1 ACTL6A ACTN1 ACTN4 ACTR1A ACTR2 ACTR3 APRT ARF1 ARF3 ARF4 ARPC4 ASS1 ATP1A1 ATP2A2 ATP2A3 ATP5F1A ATP5F1B ATP5F1C ATP5PB ATP5PO BCKDHA BCKDHB CALM2 CAMK2B CAPZA1 CAPZA2 CAPZB CCT2 CCT3 CCT4 CCT5 CCT6A CCT8 CELF1 CFL1 CFL2 CLTC COPA COPB1 COPB2 COPG1 CORO1C CORO2A CORO2B CSE1L CSNK2A1 CTNNB1 DARS1 DBN1 DBT DCTN1 DCTN2 DCTN4 DDX3X DDX5 DHX15 DHX9 DNAJA1 DNAJA2 DRG1 DYNC1H1 EEF1A1 EEF1A2 EEF1B2 EEF1D EEF1G EEF2 EFHD2 EFTUD2 EIF3F EIF3I EIF4A1 EIF4A3 EIF6 ELAVL1 EMC3 EML1 EML2 EML4 ERH FAM120A FBL FDPS FLII GFPT1 GLUD1 GNAO1 GNB2 GRN GSN H1-1 H1-10 H2AC12 H2AC13 H2BC21 H3-3A H4C14 H4C15 HADHB HNRNPA1 HNRNPA2B1 HNRNPA3 HNRNPAB HNRNPC HNRNPD HNRNPH1 HNRNPK HNRNPL HNRNPM HNRNPU HNRNPUL2 HSP90AA1 HSP90AB1 HSP90B1 HSPA1B HSPA5 HSPA8 HSPA9 HSPD1 HYOU1 IDH2 ILF2 ILF3 IMMT INA IQGAP1 IVNS1ABP KHDRBS1 KPNA2 KPNB1 KRT17 KRT18 KRT4 KRT8 LASP1 LDHA LDHB LIMA1 LIMCH1 LMO7 LRRFIP2 MACROH2A1 MAP1B MAP7D2 MAT2A MATR3 MCM5 MDH1 MYH10 MYH14 MYH9 MYL12B MYL6 MYO1B MYO1C MYO1D MYO5A MYO6 NUDT21 NUMA1 PABPC1 PCBP1 PCBP2 PCNA PCSK2 PDE4DIP PEF1 PFKM PHB1 PHB2 PKM PPP1CA PPP1CB PPP1R9A PPP1R9B PPP2CA PRDX1 PRDX2 PRDX4 PRKAA1 PRKAB1 PRKAG1 PRPF19 PRPF8 PRPH PRPS1 PRPSAP1 PRPSAP2 PSMC1 PSMC2 PSMC4 PSMC5 PSMD11 PSMD2 PTBP1 PURB RAB11B RAB14 RAB18 RAB1A RAB1B RAB2A RAB3A RAB3C RAB3D RAB5C RAB6A RAB7A RAB8A RAC1 RACK1 RAD21 RALY RAN RAP1A RBBP7 RBM14 RHOA RPL10 RPL10A RPL11 RPL12 RPL13 RPL15 RPL18 RPL18A RPL19 RPL21 RPL22 RPL23 RPL23A RPL24 RPL26 RPL27 RPL28 RPL3 RPL30 RPL31 RPL34 RPL35A RPL36 RPL36A RPL37A RPL38 RPL5 RPL7 RPL7A RPL8 RPL9 RPLP0 RPLP1 RPLP2 RPN1 RPN2 RPS10 RPS11 RPS13 RPS14 RPS15 RPS15A RPS16 RPS18 RPS19 RPS2 RPS20 RPS23 RPS24 RPS25 RPS27 RPS27A RPS3 RPS3A RPS4X RPS5 RPS6 RPS7 RPS8 RPS9 RPSA RRBP1 RUVBL1 RUVBL2 SAFB SEC11A SEC22B SF3A3 SF3B1 SF3B4 SF3B6 SLC25A1 SLC25A10 SLC25A11 SLC25A3 SLC25A4 SLC25A5 SMC1A SMC3 SNRNP200 SNRPB SNRPD1 SNRPD2 SNRPD3 SNRPE SNU13 SPCS3 SPHKAP SPTAN1 SPTBN1 SRSF1 SRSF2 SRSF3 SRSF6 SRSF7 SSR4 STRAP STT3A SVIL SYNPO SYNPO2 TARDBP TCP1 TMOD2 TMOD3 TOP2A TP53 TP53BP1 TPM3 TPM4 TRA2B TRIM28 TUBA1A TUBA1C TUBA4A TUBB TUBB2A TUBB4B TUFM TWF1 UCHL1 UQCRC2 USO1 VARS1 VDAC1 VDAC2 VDAC3 WARS1 WDR5 YBX1 YWHAE YWHAG
Column: srep04376-s8.xls-Supplementary_Table_S7-Unnamed_2; srep04376-s4.xls-Supplementary_Table_S3-Unnamed_2
Caption: Supplementary InformationSupplementary Data (Table S7)

Genes (579): ACAT1 ACLY ACSL3 ACTA1 ACTA2 ACTBL2 ACTC1 ACTG1 ACTL6A ACTN1 ACTN4 ACTR1A ACTR2 ACTR3 AFG3L2 AHNAK AIFM1 AIMP1 AIMP2 ALB ALDH18A1 ALDH1B1 ANXA2 AP2M1 AP3S1 ARF1 ARF4 ARF5 ARG1 ARPC4-TTLL3 ASH1L ATAD3A ATP1A1 ATP2A2 ATP5F1A ATP5F1B ATP5F1C ATP5ME ATP5MG ATP5PB ATP5PO ATP6AP2 ATXN10 AZGP1 BAG2 BRIX1 BSG BYSL C3 C4A CAMK2B CANX CAPZA1 CAPZB CASP14 CAT CCAR2 CCDC47 CCT2 CCT3 CCT4 CCT5 CCT6A CCT7 CCT8 CD2BP2 CDC23 CDK1 CDK3 CFL2 CHCHD3 CHD4 CKAP4 CKMT1B CLTC CNOT7 COPA COPB1 COPB2 COPE COPZ1 CORO1C COX7A2 COXFA4 CSE1L CSNK2A1 CSNK2B CSTA CTNND1 CTSD DAD1 DAP3 DARS1 DBN1 DCAKD DCD DCTN1 DCTN4 DDOST DDX17 DDX21 DDX39A DDX3X DDX5 DDX6 DENND5B DHRS7B DHX9 DIS3 DNAAF5 DNAJA1 DNAJA2 DNAJA3 DNAJC11 DNM1L DNM2 DPM1 DRG1 DSC1 DSG1 DSP DYNC1H1 EBNA1BP2 ECSIT EEF1A1 EEF1E1 EEF1G EEF2 EFHD1 EFHD2 EFTUD2 EHD4 EIF3A EIF3B EIF3C EIF3D EIF3E EIF3F EIF3G EIF3I EIF3L EIF4A1 EIF4A3 EIF4E2 EIF4G2 EIF5B EIF6 ELAVL1 EMC1 EMC2 EMD ENO1 EPB41L2 EPRS1 ERLIN2 ESYT1 ETFA FAF2 FANCI FASN FBF1 FKBP8 FLG2 FLII FLNA FLNB G3BP1 G3BP2 GADD45GIP1 GAPDH GART GFPT1 GLS GNAO1 GSN GTF2I H2AC12 H2AZ2 H2BC13 H2BC21 H3-3A HBB HCFC1 HEATR1 HK1 HK2 HNRNPA0 HNRNPA1 HNRNPA2B1 HNRNPC HNRNPF HNRNPH1 HNRNPH2 HNRNPH3 HNRNPM HNRNPU HRNR HSD17B12 HSD17B4 HSDL2 HSP90AA1 HSP90AB1 HSP90B1 HSPA1B HSPA5 HSPA8 HSPA9 HSPB1 HSPD1 HUWE1 HYOU1 IARS1 IDH2 IDH3B IGF2BP1 IGK ILF2 IMMT IMP3 IMPDH2 IQGAP1 IRS4 JUP KIF22 KPNA2 KPNB1 KRT1 KRT10 KRT13 KRT14 KRT16 KRT17 KRT18 KRT2 KRT5 KRT6A KRT6C KRT77 KRT78 KRT8 KRT84 KRT9 LARS1 LIMA1 LMNB1 LMNB2 LRPPRC LRRC59 LTF LUC7L2 LYZ MACROH2A1 MAD2L1 MAT2A MATR3 MBD3 MCM3 MCM4 MCM7 MICOS13 MPRIP MRPL13 MRPL15 MRPL22 MRPL37 MRPL43 MRPL49 MRPS10 MRPS17 MRPS22 MRPS23 MRPS25 MRPS26 MRPS28 MRPS31 MRPS7 MRPS9 MSH2 MSH6 MT-CO2 MTCH2 MTFP1 MTHFD1 MTHFD1L MTX1 MYH10 MYH14 MYH9 MYL6 MYO1B MYO1C MYO1D MYO1E MYO6 NACA NCAPD2 NCLN NDUFA13 NDUFA6 NDUFAF3 NDUFB4 NDUFS1 NDUFS3 NDUFV1 NGDN NIFK NME1 NOMO3 NONO NOP2 NOP58 NPM1 NSF NUBPL NUDC NUP107 NUP155 NUP210 NUP214 NUP35 NUP37 NUP43 NUP54 NUP93 P3H1 PABPC1 PARP1 PARVA PCBP1 PCBP2 PDHB PDIA3 PGAM5 PGRMC1 PHB1 PHB2 PHF5A PHGDH PIGS PIP PKM PKP1 PLEC PLOD1 PNKD POLDIP2 POLDIP3 POLR1C POLR2C POLR2E POLR2H PPIL1 PPP1CA PPP1CB PPP1R12A PPP1R9B PRDX4 PRKAA2 PRKAG1 PRPF19 PRPF8 PRPS1 PSMA2 PSMA5 PSMA7 PSMC1 PSMC2 PSMC3 PSMC4 PSMD11 PSMD12 PSMD2 PSMD3 PSMD6 PSME3 PTBP1 PTCD1 PYCR2 RAB10 RAB11B RAB13 RAB18 RAB1A RAB1B RAB2A RAB3A RAB5C RAB6A RAB7A RAC1 RACK1 RAD50 RAE1 RALB RALY RANBP2 RANGAP1 RAP1B RARS1 RBBP4 RBBP7 RBFOX2 RBM34 RBMX RHEB RHOC RHOG RNF2 RPL12 RPL13 RPL14 RPL18 RPL18A RPL19 RPL21 RPL22 RPL22L1 RPL23 RPL23A RPL26 RPL27 RPL28 RPL30 RPL31 RPL34 RPL35A RPL36 RPL36A RPL37A RPL38 RPL4 RPL6 RPL8 RPLP0 RPLP2 RPN1 RPN2 RPS10 RPS11 RPS12 RPS13 RPS14 RPS16 RPS17 RPS18 RPS19 RPS2 RPS24 RPS25 RPS27A RPS29 RPS3 RPS4X RPS5 RPS6 RPS7 RPS8 RPS9 RSL24D1 RTCB RTRAF RUVBL1 RUVBL2 S100A7 S100A8 S100A9 SAMM50 SBSN SCAMP3 SEC11A SEC13 SEC16A SEC22B SERPINB12 SERPINB7 SERPINH1 SF3A1 SF3A3 SF3B1 SF3B3 SF3B6 SFXN1 SLC16A1 SLC1A5 SLC25A1 SLC25A10 SLC25A11 SLC25A13 SLC25A22 SLC25A3 SLC25A6 SLC3A2 SLIRP SMARCA5 SMC1A SMC2 SMC3 SMC4 SNRNP200 SNRPB SNRPD1 SNRPD2 SNRPD3 SNRPE SNRPN SNU13 SPCS3 SPECC1L SPTAN1 SPTBN1 SPTLC1 SRPRB SRSF1 SRSF2 SRSF3 SRSF5 SRSF6 SRSF7 SSR1 SSR3 SSR4 SSRP1 ST13 STAU1 STOML2 STRAP SUPT16H TARDBP TCP1 TGM1 TGM3 TIMM23B TIMM44 TIMM50 TMEM33 TMOD1 TMOD2 TMOD3 TMPO TNPO1 TOMM22 TOMM40 TP53 TPM3 TRA2A TRAP1 TRIM21 TRIM28 TRMT112 TSLIG3B TTC5 TUBA1A TUBA1C TUBA4A TUBB TUBB2A TUBB4B TUFM U2AF2 UBE2G2 UBE2S UMPS UNC45A UQCRC2 USO1 UTP6 VDAC1 VDAC2 VDAC3 VIM WDR5 XRCC5 YBX1 YME1L1 YWHAE YWHAG YWHAH YWHAZ ZW10
Column: srep04376-s2.xls-Supplementary_Table_S1-Unnamed_5
Caption: Supplementary InformationSupplementary Data (Table S1)

Genes (812): ABCE1 ABCF2 ACAA2 ACADL ACAT1 ACLY ACSL3 ACTA1 ACTA2 ACTB ACTBL2 ACTC1 ACTG1 ACTL6A ACTN1 ACTN4 ACTR10 ACTR1A ACTR1B ACTR2 ACTR3 AFG3L2 AHNAK AIFM1 AIMP1 AIMP2 AKAP9 ALB ALDH18A1 ALDH1B1 ALG2 ANKFY1 ANXA2 AP2A1 AP2M1 AP3D1 AP3S1 APRT ARCN1 ARF1 ARF3 ARF4 ARF5 ARG1 ARL8B ARPC4 ARPC4-TTLL3 ASH1L ASS1 ATAD3A ATP1A1 ATP1B1 ATP2A2 ATP2A3 ATP5F1A ATP5F1B ATP5F1C ATP5ME ATP5MG ATP5PB ATP5PO ATP6AP2 ATP6V1A ATXN10 AZGP1 BAG2 BCKDHA BCKDHB BRIX1 BSG BYSL C1QC C1QTNF1 C3 C4A CAD CALM2 CAMK2B CAND1 CANX CAP1 CAPZA1 CAPZA2 CAPZB CASP14 CAT CBX3 CCAR2 CCDC47 CCNT1 CCT2 CCT3 CCT4 CCT5 CCT6A CCT7 CCT8 CD2BP2 CDC23 CDIPT CDK1 CDK3 CELF1 CENPV CFL1 CFL2 CHCHD3 CHD4 CKAP4 CKMT1B CLTC CNBP CNOT7 COL1A1 COPA COPB1 COPB2 COPE COPG1 COPZ1 CORO1C CORO2A CORO2B COX7A2 COXFA4 CSE1L CSNK2A1 CSNK2B CSTA CTNNA1 CTNNB1 CTNND1 CTSD CYP11B1 DAD1 DAP3 DARS1 DBN1 DBT DCAF7 DCAKD DCD DCTN1 DCTN2 DCTN4 DDOST DDX17 DDX21 DDX39A DDX3X DDX5 DDX6 DENND5B DHRS7B DHX15 DHX9 DIS3 DNAAF5 DNAJA1 DNAJA2 DNAJA3 DNAJB11 DNAJC11 DNM1L DNM2 DPM1 DPYSL2 DRG1 DSC1 DSG1 DSP DYNC1H1 DYNLL2 EBNA1BP2 ECSIT EEF1A1 EEF1A2 EEF1B2 EEF1D EEF1E1 EEF1G EEF2 EFHD1 EFHD2 EFTUD2 EHD4 EHMT1 EIF3A EIF3B EIF3C EIF3D EIF3E EIF3F EIF3G EIF3I EIF3L EIF4A1 EIF4A3 EIF4E2 EIF4G2 EIF5B EIF6 ELAVL1 EMC1 EMC2 EMC3 EMD EML1 EML2 EML4 ENO1 EPB41L2 EPRS1 ERH ERLIN1 ERLIN2 ESYT1 ETFA EXOSC4 FABP5 FAF2 FAM120A FANCI FARSB FASN FBL FDPS FKBP8 FLG2 FLII FLNA FLNB G3BP1 G3BP2 GADD45GIP1 GAPDH GAPDHS GART GDA GFPT1 GLS GLUD1 GNAO1 GNB2 GRN GSN GTF2I H1-1 H1-10 H1-3 H1-8 H2AC12 H2AC13 H2AZ1 H2AZ2 H2BC13 H2BC21 H3-3A H4C14 H4C15 HADHA HADHB HBB HCFC1 HEATR1 HK1 HK2 HNRNPA0 HNRNPA1 HNRNPA2B1 HNRNPA3 HNRNPAB HNRNPC HNRNPD HNRNPF HNRNPH1 HNRNPH2 HNRNPH3 HNRNPK HNRNPL HNRNPM HNRNPU HNRNPUL2 HP1BP3 HRNR HSD17B12 HSD17B4 HSDL2 HSP90AA1 HSP90AB1 HSP90B1 HSPA1B HSPA4 HSPA5 HSPA8 HSPA9 HSPB1 HSPD1 HUWE1 HYOU1 IARS1 IDH2 IDH3B IGF2BP1 IGK ILF2 ILF3 IMMT IMP3 IMPDH2 INA IPO9 IQGAP1 IRS4 IVNS1ABP JUP KDM1A KHDRBS1 KIF22 KIF5B KPNA2 KPNB1 KRT1 KRT10 KRT13 KRT14 KRT16 KRT17 KRT18 KRT19 KRT2 KRT4 KRT5 KRT6A KRT6C KRT77 KRT78 KRT8 KRT84 KRT9 LARS1 LASP1 LCN1 LDHA LDHB LGALS3BP LGALS7B LIMA1 LIMCH1 LMNA LMNB1 LMNB2 LMO7 LRPPRC LRRC59 LRRFIP2 LSM12 LTA4H LTF LUC7L2 LYZ MACF1 MACROH2A1 MAD2L1 MAP1B MAP7D2 MAPRE1 MAPRE2 MAT2A MATR3 MBD3 MCM3 MCM4 MCM5 MCM6 MCM7 MDH1 MIA3 MPRIP MRPL13 MRPL15 MRPL2 MRPL22 MRPL37 MRPL43 MRPL49 MRPS10 MRPS17 MRPS22 MRPS23 MRPS25 MRPS26 MRPS28 MRPS31 MRPS7 MRPS9 MSH2 MSH6 MT-CO2 MTCH2 MTFP1 MTHFD1 MTHFD1L MTR MTX1 MVP MYBBP1A MYH10 MYH14 MYH9 MYL12B MYL6 MYO18A MYO1B MYO1C MYO1D MYO1E MYO5A MYO6 NACA NAPEPLD NCAPD2 NCLN NDUFA13 NDUFA6 NDUFAF3 NDUFB4 NDUFS1 NDUFS3 NDUFV1 NGDN NIFK NME1 NOLC1 NOMO3 NONO NOP2 NOP56 NOP58 NPEPPS NPM1 NSF NUBPL NUCLEOLIN NUDC NUDT21 NUMA1 NUP107 NUP155 NUP210 NUP214 NUP35 NUP37 NUP43 NUP54 NUP93 OAT OR2S2 P3H1 PABPC1 PARP1 PARVA PC PCBP1 PCBP2 PCBP3 PCNA PCSK2 PDCD6IP PDE4DIP PDHB PDIA3 PDIA6 PEF1 PFKL PFKM PFN2 PGAM5 PGM5 PGRMC1 PHB1 PHB2 PHF5A PHGDH PIGS PIP PKD2 PKLR PKM PKP1 PLEC PLOD1 PLS3 PNKD POLDIP2 POLDIP3 POLR1C POLR2C POLR2E POLR2H POTEE PPIL1 PPP1CA PPP1CB PPP1R12A PPP1R9A PPP1R9B PPP2CA PRDX1 PRDX2 PRDX4 PRKAA1 PRKAA2 PRKAB1 PRKAG1 PRKAR1A PRKDC PRPF19 PRPF8 PRPH PRPS1 PRPS2 PRPSAP1 PRPSAP2 PSMA2 PSMA5 PSMA7 PSMC1 PSMC2 PSMC3 PSMC4 PSMC5 PSMC6 PSMD11 PSMD12 PSMD2 PSMD3 PSMD6 PSME3 PTBP1 PTCD1 PURB PYCR2 RAB10 RAB11B RAB13 RAB14 RAB18 RAB1A RAB1B RAB2A RAB3A RAB3C RAB3D RAB5C RAB6A RAB7A RAB8A RABEP2 RAC1 RACK1 RAD21 RAD50 RAE1 RALB RALY RAN RANBP2 RANGAP1 RAP1A RAP1B RARS1 RBBP4 RBBP7 RBFOX2 RBM14 RBM34 RBMX RFC5 RHEB RHOA RHOC RHOG RIF1 RNF2 RPL10 RPL10A RPL11 RPL12 RPL13 RPL14 RPL15 RPL17 RPL18 RPL18A RPL19 RPL21 RPL22 RPL22L1 RPL23 RPL23A RPL24 RPL26 RPL27 RPL28 RPL3 RPL30 RPL31 RPL34 RPL35 RPL35A RPL36 RPL36A RPL37A RPL38 RPL4 RPL5 RPL6 RPL7 RPL7A RPL8 RPL9 RPLP0 RPLP1 RPLP2 RPN1 RPN2 RPS10 RPS11 RPS12 RPS13 RPS14 RPS15 RPS15A RPS16 RPS17 RPS18 RPS19 RPS2 RPS23 RPS24 RPS25 RPS27 RPS27A RPS27L RPS29 RPS3 RPS3A RPS4X RPS5 RPS6 RPS7 RPS8 RPS9 RPSA RRBP1 RSL24D1 RUVBL1 RUVBL2 RYR2 S100A7 S100A8 S100A9 SAFB SAMHD1 SAMM50 SBSN SCAMP3 SEC11A SEC13 SEC16A SEC22B SERPINB12 SERPINB7 SERPINH1 SF3A1 SF3A3 SF3B1 SF3B3 SF3B4 SF3B5 SF3B6 SFXN1 SLC16A1 SLC1A5 SLC25A1 SLC25A10 SLC25A11 SLC25A12 SLC25A13 SLC25A22 SLC25A3 SLC25A4 SLC25A5 SLC25A6 SLC3A2 SLIRP SMARCA5 SMC1A SMC2 SMC3 SMC4 SND1 SNRNP200 SNRNP40 SNRPB SNRPD1 SNRPD2 SNRPD3 SNRPE SNRPN SNU13 SORBS2 SPAG9 SPCS3 SPECC1L SPHKAP SPTAN1 SPTBN1 SPTLC1 SRPRA SRPRB SRSF1 SRSF2 SRSF3 SRSF5 SRSF6 SRSF7 SSB SSR1 SSR3 SSR4 SSRP1 ST13 STAT3 STAU1 STOML2 STRAP STT3A SUB1 SUPT16H SVIL SYNPO SYNPO2 TARDBP TCP1 TGM1 TGM3 TIMM23 TIMM23B TIMM44 TIMM50 TMEM33 TMOD1 TMOD2 TMOD3 TMPO TNPO1 TOMM22 TOMM40 TOP2A TP53 TP53BP1 TPI1 TPM1 TPM3 TPM4 TRA2A TRA2B TRAP1 TRIM21 TRIM28 TRMT112 TSLIG3B TUBA1A TUBA1B TUBA1C TUBA4A TUBB TUBB2A TUBB4B TUFM TWF1 U2AF2 UBA1 UBE2G2 UBE2S UCHL1 UGGT1 UMPS UNC45A UQCRC2 USO1 UTP6 VARS1 VCP VDAC1 VDAC2 VDAC3 VIM WARS1 WDR5 XPO1 XRCC5 YBX1 YME1L1 YWHAB YWHAE YWHAG YWHAH YWHAZ ZW10
Column: srep04376-s2.xls-Supplementary_Table_S1-Unnamed_6
Caption: Supplementary InformationSupplementary Data (Table S1)

Genes (522): ACAA2 ACLY ACTA1 ACTA2 ACTB ACTBL2 ACTC1 ACTG1 ACTL6A ACTN1 ACTN4 ACTR1A ACTR1B ACTR2 ACTR3 AIFM1 AIMP1 AIMP2 ALB ALDH18A1 ALDH1B1 ANXA2 APRT ARF1 ARF3 ARF4 ARF5 ARPC4 ASS1 ATAD3A ATP1A1 ATP2A2 ATP2A3 ATP5F1A ATP5F1B ATP5F1C ATP5ME ATP5MG ATP5PB ATP5PO BAG2 BCKDHA BCKDHB CALM2 CAMK2B CANX CAPZA1 CAPZA2 CAPZB CCT2 CCT3 CCT4 CCT5 CCT6A CCT7 CCT8 CDK1 CELF1 CFL1 CFL2 CHCHD3 CKMT1B CLTC COPA COPB1 COPB2 COPG1 CORO1C CORO2A CORO2B CSE1L CSNK2A1 CTNNB1 DAP3 DARS1 DBN1 DBT DCAKD DCD DCTN1 DCTN2 DCTN4 DDOST DDX21 DDX3X DDX5 DHX15 DHX9 DNAJA1 DNAJA2 DNAJA3 DNAJB11 DNM2 DPM1 DRG1 DSG1 DSP DYNC1H1 EBNA1BP2 EEF1A1 EEF1A2 EEF1B2 EEF1D EEF1G EEF2 EFHD1 EFHD2 EFTUD2 EIF3A EIF3B EIF3C EIF3F EIF3G EIF3I EIF4A1 EIF4A3 EIF6 ELAVL1 EMC1 EMC3 EMD EML1 EML2 EML4 ENO1 EPRS1 ERH ERLIN2 ETFA FABP5 FAM120A FBL FDPS FKBP8 FLG2 FLII FLNA FLNB G3BP1 GAPDH GAPDHS GART GFPT1 GLUD1 GNAO1 GNB2 GRN GSN GTF2I H1-1 H1-10 H1-3 H2AC12 H2AC13 H2AZ1 H2BC13 H2BC21 H3-3A H4C14 H4C15 HADHB HNRNPA1 HNRNPA2B1 HNRNPA3 HNRNPAB HNRNPC HNRNPD HNRNPF HNRNPH1 HNRNPK HNRNPL HNRNPM HNRNPU HNRNPUL2 HRNR HSD17B12 HSP90AA1 HSP90AB1 HSP90B1 HSPA1B HSPA5 HSPA8 HSPA9 HSPB1 HSPD1 HYOU1 IARS1 IDH2 IDH3B IGK ILF2 ILF3 IMMT INA IQGAP1 IRS4 IVNS1ABP JUP KHDRBS1 KIF5B KPNA2 KPNB1 KRT1 KRT10 KRT13 KRT14 KRT16 KRT17 KRT18 KRT2 KRT4 KRT5 KRT6A KRT6C KRT77 KRT78 KRT8 KRT9 LASP1 LCN1 LDHA LDHB LGALS7B LIMA1 LIMCH1 LMNA LMO7 LRPPRC LRRFIP2 LTF LYZ MACROH2A1 MAD2L1 MAP1B MAP7D2 MAT2A MATR3 MBD3 MCM5 MCM7 MDH1 MPRIP MRPS22 MRPS28 MRPS31 MRPS7 MTHFD1 MTHFD1L MVP MYH10 MYH14 MYH9 MYL12B MYL6 MYO18A MYO1B MYO1C MYO1D MYO1E MYO5A MYO6 NCLN NDUFA13 NDUFS1 NDUFS3 NME1 NONO NOP58 NPM1 NSF NUDC NUDT21 NUMA1 NUP210 NUP37 NUP54 NUP93 OAT PABPC1 PARP1 PCBP1 PCBP2 PCBP3 PCNA PCSK2 PDE4DIP PDHB PDIA3 PDIA6 PEF1 PFKM PGAM5 PHB1 PHB2 PHGDH PIP PKM PLS3 POLR1C POTEE PPP1CA PPP1CB PPP1R12A PPP1R9A PPP1R9B PPP2CA PRDX1 PRDX2 PRDX4 PRKAA1 PRKAB1 PRKAG1 PRKDC PRPF19 PRPF8 PRPH PRPS1 PRPSAP1 PRPSAP2 PSMC1 PSMC2 PSMC4 PSMC5 PSMD11 PSMD2 PSMD3 PTBP1 PURB PYCR2 RAB10 RAB11B RAB14 RAB18 RAB1A RAB1B RAB2A RAB3A RAB3C RAB3D RAB5C RAB6A RAB7A RAB8A RAC1 RACK1 RAD21 RALY RAN RAP1A RARS1 RBBP7 RBFOX2 RBM14 RBMX RHOA RIF1 RPL10 RPL10A RPL11 RPL12 RPL13 RPL14 RPL15 RPL18 RPL18A RPL19 RPL21 RPL22 RPL22L1 RPL23 RPL23A RPL24 RPL26 RPL27 RPL28 RPL3 RPL30 RPL31 RPL34 RPL35 RPL35A RPL36 RPL36A RPL37A RPL38 RPL4 RPL5 RPL6 RPL7 RPL7A RPL8 RPL9 RPLP0 RPLP1 RPLP2 RPN1 RPN2 RPS10 RPS11 RPS13 RPS14 RPS15 RPS15A RPS16 RPS18 RPS19 RPS2 RPS23 RPS24 RPS25 RPS27 RPS27A RPS27L RPS3 RPS3A RPS4X RPS5 RPS6 RPS7 RPS8 RPS9 RPSA RRBP1 RUVBL1 RUVBL2 SAFB SAMHD1 SCAMP3 SEC11A SEC13 SEC22B SERPINH1 SF3A3 SF3B1 SF3B4 SF3B6 SFXN1 SLC1A5 SLC25A1 SLC25A10 SLC25A11 SLC25A13 SLC25A3 SLC25A4 SLC25A5 SLC25A6 SLC3A2 SLIRP SMC1A SMC2 SMC3 SNRNP200 SNRPB SNRPD1 SNRPD2 SNRPD3 SNRPE SNRPN SNU13 SPCS3 SPECC1L SPHKAP SPTAN1 SPTBN1 SRPRB SRSF1 SRSF2 SRSF3 SRSF6 SRSF7 SSR1 SSR4 SSRP1 STOML2 STRAP STT3A SVIL SYNPO SYNPO2 TARDBP TCP1 TIMM23B TIMM50 TMEM33 TMOD1 TMOD2 TMOD3 TOMM22 TOMM40 TOP2A TP53 TP53BP1 TPM1 TPM3 TPM4 TRA2B TRIM21 TRIM28 TUBA1A TUBA1B TUBA1C TUBA4A TUBB TUBB2A TUBB4B TUFM TWF1 UCHL1 UQCRC2 USO1 VARS1 VDAC1 VDAC2 VDAC3 VIM WARS1 WDR5 XPO1 XRCC5 YBX1 YWHAE YWHAG
Column: srep04376-s3.xls-Supplementary_Table_S2-Unnamed_8
Caption: Supplementary InformationSupplementary Data (Table S2)

Genes (104): ACTA1 ACTB ACTBL2 ACTN1 ACTR1A ATP2A2 ATP2B1 ATP5F1B CALM3 CAPZB CLTC DDX5 DNAJA1 DRG1 DYNC1H1 EEF1A1 EFTUD2 EIF3I EIF4A3 FBL GNE H2BC21 H3C13 H4C15 HNRNPA2B1 HNRNPH1 HNRNPR HSP90AA1 HSP90AB1 HSPA8 IGF2BP1 ILF2 KPNB1 MYH10 MYL12B MYL6 MYO6 NONO NPEPPS NPM1 PABPC1 PCBP2 PHB1 PHB2 PPP1CB PRKAA1 PRKAB1 PRKAG1 RACK1 RAN RBBP4 RPL10A RPL11 RPL12 RPL18A RPL21 RPL22 RPL23 RPL23A RPL24 RPL26 RPL27 RPL28 RPL30 RPL31 RPL34 RPL37A RPL38 RPL7A RPL8 RPS10 RPS11 RPS13 RPS14 RPS15 RPS16 RPS17 RPS18 RPS2 RPS25 RPS27 RPS3 RPS4X RPS8 RPS9 RPSA RUVBL1 RUVBL2 SF3B6 SLC25A5 SNRPB SNRPD3 SPCS3 SUPT16H TPM1 TPM3 TUBA1A TUBA1C TUBA4A TUBB TUBB2A TUBB4B VDAC1 YWHAE
Column: srep04376-s5.xls-Supplementary_Table_S4-Unnamed_2
Caption: Supplementary InformationSupplementary Data (Table S4)

Genes (283): ACAA2 ACLY ACTA1 ACTBL2 ACTC1 ACTG1 ACTL6A ACTN1 ACTN4 ACTR2 APRT ARPC4 ASS1 ATP1A1 ATP2A2 ATP2A3 ATP5F1B ATP5F1C ATP5PB ATP5PO BCKDHA CALM2 CAMK2B CAPZA1 CAPZA2 CAPZB CCT2 CCT4 CCT5 CCT6A CELF1 CFL1 CFL2 CLTC COPA COPB1 COPB2 COPG1 CORO1C CORO2A CORO2B CSNK2A1 CTNNB1 DARS1 DBN1 DBT DCTN1 DCTN2 DCTN4 DDX3X DDX5 DHX15 DHX9 DNAJA2 DRG1 DYNC1H1 EEF1D EEF1G EEF2 EFTUD2 EIF3F EIF4A1 EIF4A3 ELAVL1 EML1 EML2 EML4 FAM120A FBL FLII GLUD1 GNB2 GSN H1-1 H1-10 H2AC12 H2AC13 H2BC21 H3-3A H4C14 H4C15 HADHB HNRNPA1 HNRNPA2B1 HNRNPA3 HNRNPAB HNRNPC HNRNPD HNRNPK HNRNPL HNRNPM HNRNPU HNRNPUL2 HSP90AA1 HSP90AB1 HSP90B1 HSPA1B HSPA5 HSPA8 HSPA9 HSPD1 HYOU1 ILF2 ILF3 IMMT INA IQGAP1 IVNS1ABP KHDRBS1 KPNA2 KPNB1 KRT17 KRT18 KRT8 LASP1 LDHA LDHB LIMA1 LIMCH1 LMO7 LRRFIP2 MACROH2A1 MAP1B MAP7D2 MATR3 MCM5 MDH1 MYH10 MYH14 MYH9 MYL12B MYL6 MYO1B MYO1C MYO1D MYO5A MYO6 NUDT21 NUMA1 PABPC1 PCBP1 PCBP2 PCSK2 PDE4DIP PEF1 PFKM PHB1 PHB2 PKM PPP1CA PPP1CB PPP1R9A PPP1R9B PRDX1 PRDX2 PRKAA1 PRKAB1 PRKAG1 PRPF19 PRPF8 PRPH PRPS1 PRPSAP1 PRPSAP2 PSMC1 PSMC2 PSMC4 PSMC5 PSMD11 PSMD2 PTBP1 PURB RAB11B RAB14 RAB18 RAB1A RAB2A RAB3A RAB3C RAB3D RAB5C RAB6A RAB7A RAB8A RAC1 RACK1 RAD21 RALY RBBP7 RBM14 RHOA RPL10A RPL12 RPL13 RPL15 RPL18 RPL19 RPL21 RPL22 RPL23 RPL23A RPL24 RPL26 RPL27 RPL3 RPL30 RPL31 RPL34 RPL35A RPL36 RPL36A RPL38 RPL8 RPL9 RPLP0 RPLP1 RPLP2 RPN1 RPS13 RPS15A RPS23 RPS3A RPS4X RPS6 RPS7 RPS9 RPSA RRBP1 RUVBL1 SAFB SEC22B SF3A3 SF3B1 SF3B4 SLC25A10 SLC25A11 SLC25A3 SLC25A4 SLC25A5 SMC1A SMC3 SNRPB SNRPD1 SNRPE SNU13 SPCS3 SPHKAP SPTAN1 SRSF2 SRSF3 SRSF7 STRAP STT3A SVIL SYNPO SYNPO2 TCP1 TMOD2 TMOD3 TOP2A TP53 TP53BP1 TPM3 TPM4 TRA2B TRIM28 TUBA1A TUBA1C TUBA4A TUBB TUBB2A TUFM TWF1 UCHL1 UQCRC2 USO1 VARS1 VDAC1 VDAC2 WARS1 WDR5 YBX1 YWHAG
Column: srep04376-s9.xls-Supplementary_Table_S8-Unnamed_4
Caption: Supplementary InformationSupplementary Data (Table S8)

Paper: PMC3953747
